Paper: PMC9875418 (part 1 of 3)
Gene lists read by software from the paper's tables and supplementary files (Rummagene). Names were converted to human gene symbols, whatever the organism studied; row order is not kept.

Column: 12885_2022_10433_MOESM9_ESM.xls-Sheet1-Table_S5_List_of_differentially_expressed_genes_between_Panc-1_cells_treated_with_control_siRNA_and_MYEOV-targeting_siRNAs_in_RNA-Seq_datasets
Caption: Additional file 9
Genes (2443): PIF1, SMARCC1, NEIL2, CAMKK2, GALNT11, ATG2A, AKIRIN1, TERF2IP, DZIP3, LYSMD2, YBX3, RRAS, FKBP9, CDIPT, HMCES, RPN1, ITGA3, TMEM270, COL22A1, VPS37A, DHCR7, TMEM184A, CMPK1, SON, NPAS2, PPP6R1, SLC39A9, FAM219A, YPEL5, GTPBP1, ARFGEF2, CORO1B, PLAU, XIAP, NAP1L4, UBN2, STMN3, PLXNB3, CTDSPL2, RAB11FIP4, TTC3, LMTK3, ERAP1, MDC1, UHMK1, PSME2, EEIG1, MFAP2, CACHD1, VANGL1, CUL4A, RHBDF1, DIAPH1, KMT5A, TAF15, RDX, HMGXB4, SHANK3, HERC1, MCM5, CAPN2, NEMP1, NASP, RAC1, PLAAT3, SEC24C, NIPA2, LDB1, GPATCH2L, HAPSTR1, CNNM3, CYB561A3, SCCPDH, SAXO6, ID2, ARL6IP6, METTL15, ZNHIT6, XRN1, DUT, SLC3A2, PLEKHH2, GPR180, ADD3, SPTBN1, ZNF316, ATG12, PTPN14, GAPVD1, CUL5, PLEKHM1, TIMP2, PYURF, AFF4, ZBTB7B, RBM8A, FLNC, LOXL2, TMEM131, FASTKD2, NCOA3, MMAB, FABP5, ATP13A3, CPD, WARS1, FSTL3, KCNQ5, ZMYM2, XPNPEP1, SHTN1, TIMM17A, RC3H2, LIG1, TMEM141, SLC2A4RG, CFAP126, UBE2A, HNF4G, CCDC9B, DTX3L, SRSF9, JCAD, ZCCHC2, NSMF, H2AZ2, GLYR1, ISOC1, MMGT1, GOLGA8B, BRD8, CDC25B, DLG3, GPIHBP1, SERP1, UBAC1, CHUK, SPIDR, OLA1, NUP58, ACTN4, ABTB2, MAP2K4, GINS1, NRARP, HIPK1, COX6A1, RIPPLY3, RNF135, E2F3, HDGF, RABEPK, RBM22, CYB5R3, ZBTB24, XPR1, SCML1, SETD3, PKN1, TFAM, SSC5D, RYK, ARHGAP23, SLC26A11, ANKIB1, SF3A3, RER1, WDFY1, MELK, RASSF1, COL13A1, ZBTB7A, INSIG1, POLR1B, ZNF628, TOR1B, HDAC4, SLC7A1, STMN1, UNC93B1, ZDHHC23, SLC4A7, F2R, MAPRE1, IARS1, CENPA, IFITM2, BNIP3L, LARP4B, CSTF2, TLCD5, DDX56, CD99L2, MRTFB, PYGL, CLIP1, TRPS1, PPP1R8, H2AJ, KLC2, TIMM10B, ZBTB4, TAF11, HELB, SH3D19, EGR1, UBE2T, MLXIP, HEATR1, COBLL1, EMP2, FAM217B, ECE1, LIPH, FRS2, ITSN2, STAM2, JAM3, KIAA1217, ELOVL6, SPRING1, RPP25L, GAREM2, B3GNT5, GAB2, CIP2A, USP22, GPR39, CSNK2A2, STK40, TBCB, RSBN1, UBE2L3, YIPF2, THOC5, NHLRC3, CERK, VWA5A, RTN4, TGFBR2, ARL15, NIPSNAP3A, EID2, KIF20A, TDG, AMMECR1, HIRIP3, ATP5F1D, CTNNBIP1, JAG2, CNPPD1, FTH1, CEACAM1, NUP37, CDC6, GATAD2A, GPS1, POLR1E, SDHC, MAFG, PABIR2, POT1, GPRC5B, SPTBN2, WAPL, ARHGEF12, WWC3, SNX4, NAP1L5, MEF2D, PTGFRN, SLC25A32, APLP1, SLC25A30, GRIN2D, ABCC4, VPS26C, SPOCK2, G3BP2, USP31, NCR3LG1, ENTPD4, ARHGAP31, RAB5A, ATXN3, EPB41L4B, CHPF, RNF34, PRR7, ZNF70, IDH1, TGFBRAP1, HSBP1L1, GID8, KIF16B, DIS3, PPP1R3D, MARS2, ZZEF1, ERCC8, WDR36, LAMP1, ALG8, RBMS1, FLVCR1, C3orf38, EDEM1, AKT1S1, SLC12A7, CCDC88C, ID1, RPS6KA4, RCAN1, GINS2, METAP2, CLIP2, PTCD2, ATP9A, PAK1IP1, PGD, DENND11, ISG20, TBC1D9B, PUM2, NPEPPS, ATG14, LIF, MPRIP, AP1S1, TOR1A, SRRT, NFE2L3, CEP120, SPRY2, DIP2C, NSMCE4A, PCNA, HEBP2, BCL7A, RIOK1, CIB2, VEGFB, NUDT19, TGOLN2, TUB, SOS2, COL3A1, LPAR3, BMPR1A, FNDC3A, UPK3B, LDAH, TMEM63C, ARHGEF3, PEAK1, PNPO, TOE1, EMD, CDCP1, TSLIG3A, RAVER2, FTL, OLFML2A, ELOVL5, TERT, MEX3D, IRF7, MAP2K1, TNFAIP2, GSKIP, RCHY1, MAP7, TMC7, RNF11, KRT10, GOLIM4, IRF2, SH3BP2, PEAR1, GPAM, CAMK2N1, IL33R, MSH2, MDH1, TGFBR3, PHACTR2, PRKAA2, TRIOBP, ZBED1, CKS1B, HNRNPD, ABCB9, FOSL2, SLC39A14, PSME4, PHF1, DHFR, SMS, B4GAT1, AJUBA, APTX, BZW2, NKTR, ARHGEF9, TYK2, JMJD1C, ATG5, TRAPPC14, ACLY, OR2B6, ZNF532, SNX12, SEC24D, PRR3, SNX3, THAP4, NR1H3, RBM4, LPAR1, NAA40, TM7SF3, EPHB2, LDHA, USP54, KAT6A, TICRR, PSMB1, TTC39A, PARP9, PLEKHB2, XPO4, FGFRL1, H4C8, ELF4, DAP, PFDN4, ADGRE5, PTPN11, RCC2, TNFRSF21, TOR1AIP2, CNNM1, CHM, ANO6, FN3K, UNC5C, WASF3, COXFA4L3, CRTC3, COPRS, STC1, RND3, ASB13, RYR1, PRPF8, PTK7, KLHL42, FOXQ1, ABHD2, KDELR2, KNOP1, MYL9, RRAGB, TMEM67, DIXDC1, DOCK7, METTL8, PC, UBE2V2, ISCA1, WASF2, CSDE1, TACC2, KREMEN2, SPTLC1, SOCS1, FZD6, SFRP1, PHF2, KIF5B, SCD5, CHMP7, LBR, PCMTD2, LETM1, PTPN12, TLCD2, RASGRP3, TRMT10C, ATP8B1, VAMP3, NLK, MIB2, COLGALT1, SPAST, CPOX, PRKAR1A, LRBA, PIP4K2B, SMARCAD1, IDUA, ENDOD1, HAUS3, CENPO, DGKZ, CUL7, GRAMD1A, WNK1, SH3KBP1, ACP7, ZNF107, NUP133, SUSD6, CCNYL1, FBXO11, LARP1, ZNF496, ANKRD33B, PSMD5, MISP, ZNF254, CDKN2AIP, NUDT7, C6orf62, IFT81, ISY1, FTSJ3, FBXO3, WDFY2, ARMC10, PASK, BAIAP2, FSD1, SLC2A12, ALKBH8, ARL4C, NF1, ATXN7L3, HTT, RNPEPL1, SRF, RBL1, ATG4C, SKP2, SUDS3, MORN4, LNPK, CERS2, MAGEE1, TMCO1, CYSTM1, KCNAB3, TNFRSF12A, TNFRSF11A, COL27A1, EIF5, GMFB, DNAJC21, CRLS1, OCRL, RGMB, CCDC34, MYH9, SP100, ERN1, HSF4, STIL, ZNF691, GDA, FBXL18, DENND10, GBE1, RSF1, CAAP1, HELZ, GPER1, HMGB2, IFITM1, PPFIBP1, CENPV, CAB39, SVIL, HSPA5, EPB41, MALL, TMEM245, XKR8, DHRS3, FXR2, POM121C, PPT1, PNKD, CAPS2, RAB7A, SDF4, ABR, TSPAN4, VWCE, ERCC1, MAP7D1, PPP2CA, MMP16, CD59, TNFRSF1B, TOM1, SERINC5, DPYD, SRSF2, HEG1, ARL1, SLC38A9, NACC2, KIAA1549L, CAPN15, EMP1, PWP1, COQ9, HSD17B7, ANK3, L3MBTL2, PYGB, ZMAT5, IPO8, MET, SPRED2, KPNB1, TBCK, LGALSL, IGF2, DVL3, RHEBL1, JPT2, MTHFD2, PTBP1, IVNS1ABP, UGDH, CLCN4, EHD2, FUS, SIRT2, MIGA1, PHF5A, CD151, TRIM21, IMP4, NR5A2, USP9X, AMOT, RESF1, CREB3L1, CDAN1, KCNAB2, IQGAP2, LIMK1, ARFGAP3, IL6R, MREG, IFIT3, RIMS4, SKIDA1, KIDINS220, LAMA4, PLCD3, HYPK, DISP2, STX6, CASK, UBC, AFG1L, R3HDM1, ICMT, SLC9A1, STC2, AHNAK2, SERPINE1, JAZF1, HMOX1, RMI2, RNF114, TRIB2, EFHC1, SLC16A2, MAD2L2, SSTR2, RBBP6, SCAF1, MAK16, YIF1B, BRAF, NUDCD1, POLE3, LRRC47, LSM14A, STK35, LEMD2, EXOSC9, NIF3L1, MAP1LC3B, SH3BGRL3, L1CAM, SCG2, NME4, THNSL1, RAB12, TRAF3IP2, BAZ1A, SH3GL1, SPOCD1, CHD5, CCDC28B, DPP9, SECTM1, PPP6R2, N4BP1, DCBLD2, GREB1L, SLC35F5, CCNB2, TOMM5, PPP1CC, ITGA5, AKT1, NKIRAS2, EXOC2, NUCB2, HDGFL2, WIPI1, GMPR2, EPS8L2, PPP3R1, PLAGL2, GNB1, FKBP10, GCLC, IFT57, SMYD2, SDHAF2, USP12, MYLIP, METTL3, PPARG, CCM2, PDE12, PHLDA2, B2M, TMEM87A, ZNF677, CNTF, DNAAF9, MYD88, PAN3, DPAGT1, TMEM135, JAK1, ALKBH1, XYLT2, SYT1, GPALPP1, TIAM1, ANKRD50, FAM107B, ZBED5, PSMD11, TMEM222, BRAT1, PLP2, KLF6, PSAT1, DONSON, CSTPP1, C11orf68, RNF214, SUMF1, VPS8, BZW1, POLDIP3, JAG1, CELF1, ANAPC1, RRAGD, TNK2, DGLUCY, PIGZ, ITGB1, SLC9A6, CEP20, EBNA1BP2, UBE4A, NUB1, STXBP5, POLA1, COPS7A, GAN, SSBP4, TRIM27, ZNF649, FIGN, MNT, USP14, EFHD2, MARCKS, TTC19, MCM9, PSMC4, UBE2O, ERCC6, ABHD12, MUL1, IMPDH2, CHAF1B, RPGR, DDX6, LGR4, SQSTM1, EEF1AKMT3, TMEM181, SPIN1, PAICS, TSC22D3, AXL, ANAPC13, SORL1, ACSL1, WDR19, PCYT2, WDHD1, ZBTB47, EPM2A, TMEM39A, ITPRID2, HNRNPR, ZNF655, HLTF, RLIM, PPA1, PHF8, APOE, ENTPD6, NT5DC1, DBT, ZNF101, KDM6B, TMCC1, ARHGAP17, ZFYVE21, CDK6, FANCG, HAS3, PARN, FAM177A1, TBC1D2B, MSN, MAP4, VRK1, SUPT16H, TMEM11, DALRD3, NCEH1, CRABP2, UROS, CEP97, GAPDH, RNF207, GOLGB1, FHL1, DMTF1, PNPT1, PINK1, SDHAF1, DDAH1, IQSEC1, YBX2, ZNF106, PLCE1, FRMD6, NBN, ZFTA, GGT7, GPAT3, GPSM1, SIAH2, MIER3, GOLGA3, CHDH, GNB5, COPS2, SUN2, GVQW3, TAPBP, TTC31, PLEKHA3, PGAM5, FSCN1, MED12, GPRC5A, RTN3, ZMIZ1, TMEM64, GNA12, SH2B1, YBX1, PLXNB2, PEX6, PDXDC1, BRCC3, CBX5, PRKCI, CHD9, TESMIN, TBXA2R, AK1, VPS28, CAPZB, ARV1, WDR77, PIR, KPNA4, ZMAT2, ABHD14B, XRCC5, BTRC, VEGFC, PLA2G12A, B3GALNT2, GLCCI1, ABCD4, DHX33, MTERF3, TOMM34, NMD3, MYBL2, TNC, TNS3, SEMA4C, DDX39B, MKNK2, POLR3D, PKP3, C21orf91, PEG10, TRIT1, METTL9, CORO1C, SERINC1, ARF3, AGK, SUFU, TTPAL, PDZD4, NUDCD2, JDP2, GINM1, ZBTB18, FXR1, BFAR, NOL4L, GPX3, DYNC2H1, TRNP1, ANKRD11, POMT1, SHMT2, CD24, ORC1, GPR157, CEMIP2, DERA, PHLPP2, DRAP1, TRIB3, TRAPPC11, MOSPD1, STARD3NL, RASL11A, CNOT12, NDST1, LIG3, SNX17, SDCBP, AP2A2, TCAIM, RMDN3, SHOC2, UAP1L1, FAABTP, PLIN4, KIF1A, FAM222B, MORC2, KIRREL2, EPN1, SEH1L, RPP40, ARHGAP1, RHOD, MCM4, KBTBD2, STRN4, KNL1, ZNF512, WDR27, SPOPL, METTL1, BACH1, PSAP, STK4, RCC1, SLC16A3, ZNF672, EPHB4, PGPEP1, AGPAT3, OSMR, NDUFS1, BBS10, AGBL2, GIGYF2, SRPRB, SERPINH1, UNKL, ECI1, LMO7, ATXN7L3B, TSR3, GANAB, POLR2G, GSR, BLTP1, PTDSS1, LFNG, CALM3, B3GNT7, CYCS, STX1B, NUDT3, FAM3C, MBD6, DARS2, JUN, CD63, MLEC, MGAT5B, ZBTB44, ARHGAP33, PAK2, MCUB, NEDD4L, CDCA5, FANCD2, CD109, CLCN5, ATL2, PROSER1, PLEKHO2, RPRD1A, SAMD4A, DPH3, ETV5, ZBTB39, TOMM22, CCSER2, CX3CL1, FAM53A, SEC61A1, PRR11, MT1A, NPRL3, HMMR, MYC, DUSP6, TK1, LAMP2, LTBP1, DNAJC5, SUCO, CCDC150, AIG1, CNOT10, DLAT, TYRO3, CIAO1, ADAM10, CRKL, ARFIP1, CBFB, GJA3, RNF145, RAB1A, FKBP1A, MAGT1, MAP3K10, TMBIM6, LIMD1, MSX2, GSTK1, PACS1, SUN1, FAT1, ADRB1, LIX1L, ZNF121, PCYOX1, PSKH1, CREB3L2, PRMT6, BCL7B, SS18L1, ERO1B, NCOR2, HMG20B, FLNA, HPS1, DPM3, COL1A1, TMEM87B, GPT2, SMPD1, PIK3R3, PPP2CB, KCNMA1, DICER1, FBXO2, ZNRF2, UQCC5, LGALS1, GSPT2, CD276, MIB1, EPDR1, GBF1, DNAAF2, SNRNP27, RNF216, TMEM80, TMEM33, SLC7A11, ZDHHC7, DCTN2, OGG1, GRB10, LIFR, TIPIN, GTF3C2, GTF2A1, ST3GAL5, NPC2, UBE2E3, ARPC5, CLU, MLLT11, GRAMD1C, GET4, ARIH1, DCAKD, STAG2, GAREM1, NIFK, UBXN2B, OSCAR, GIGYF1, PRDM4, MANBA, PPP1R14B, KLF3, RRP15, PEBP1, ADH5, USP47, JOSD1, PRKRA, GAL3ST4, SF3B6, PNRC2, MCM3, UBE2R2, ECT2, GLUD1, PLXND1, ZNF449, ZNF134, ZNF780A, TPBG, HP1BP3, WDR5B, ANKFY1, RIGI, RAB14, TP53INP1, MYPN, ZBTB37, COL9A3, MXRA8, L2HGDH, LRP10, PPP2R1B, RHPN2, NSD3, EPHB6, HOXC10, NIPA1, RANBP2, DYRK1B, PACRGL, ARCN1, GTSE1, EHBP1L1, SREBF2, ACADS, SSR1, NCAPH, CNN3, TXNIP, SSH3, CAMKK1, CDH1, H1-0, YARS1, ZNF367, NCBP1, ST13, TP53I11, KCNQ2, SMAD3, CSF1, CPNE3, LYPLA2, FOSL1, ANLN, MYH10, BTN3A1, PHLDA1, APAF1, CARD19, MGAT4B, ZNF518B, DYNC2I2, WHAMM, CLIP4, NUPR1, NUP155, TMCO6, PIM3, APEX2, RBM28, ERBIN, PPL, TLNRD1, TRAPPC2, MCAM, PTGES3, PKD1, USP37, TMEM43, NHSL3, NAA16, STRADB, SSX2IP, POC1B, SYF2, SMIM10, CP, YME1L1, KCNN4, VASP, AEBP2, COMMD10, TRPM8, HSDL2, SSH2, KATNAL1, PATJ, PLEKHG2, NXPE3, GIPC3, USF2, SLC25A6, NFIX, HK1, BRD3OS, PKMYT1, NBEAL1, APOO, URGCP, MEST, TULP4, TBC1D20, DCLRE1A, AKIP1, RNF25, INAFM1, INTS15, CAST, LRRN3, GARIN2, VPS13A, TGFB1, TIMM9, RAD23A, CCDC138, AGO1, BET1L, HSD17B8, GJB2, CLMN, ZHX1, DENND4B, CRTAP, ARPP19, FADS2, C2CD2, NCKIPSD, TMEM250, DDI2, HDLBP, FAIM, CMTR2, NOP53, FAM43A, NCKAP5L, ADORA2B, NCAPG, GGA2, ZNF485, MAU2, FNDC10, NELFB, MXRA7, MAFK, ADAMTS15, CRY2, SLC71A2, TAF5L, SBNO1, CEP89, AREL1, YWHAB, BCL2L11, STEAP3, ARHGAP21, ERG, MUS81, HMGCR, ZFAND3, GSN, ARHGAP12, SOAT1, CAMK2N2, PSMB2, EPN2, FAM117B, TP53, ZNF696, FKBP3, PAX2, CEP44, EXO1, IGF2BP2, GNAI2, FURIN, NACC1, FAM120A, MIDN, CASP3, DNAJC10, SELENOT, PGAP6, KRT8, FNIP2, TRIM66, TAF5, KPNA6, ALPG, BRMS1L, TGFBI, F11R, GPR107, INF2, PPP1R12B, KLHL15, CARNMT1, SQOR, LEPROT, DDR1, PSMF1, SCOC, MAP1B, GDF15, AGFG2, STRN3, PAPSS2, CAMLG, NRP1, API5, PSPH, ZNF365, ARRB2, TP53I13, RAB22A, LRP5, TTYH3, HYOU1, LCMT2, CDKN1A, FAM111B, SHMT1, RABEP1, LMNB2, TENT5C, CD70, MRPS18B, TOM1L2, NAPEPLD, SLC35D2, TCF25, CRIPT, CNN2, ZNF605, CEBPD, HIF1AN, ZNF680, RTF1, RPA1, UBE2L6, NEK1, PPARA, APEX1, P3H2, SH3BP4, ZNF276, ZNF766, RBFOX2, PAQR8, PRSS23, ZNF74, ASCC3, PHF20, CACNA1G, SPIRE1, KRT80, SHARPIN, CYP51A1, SFT2D2, DNAJC8, ADGRB1, PHF21A, CHAF1A, RRP12, KRT32, ANKRD20A1, UBALD2, FANCE, EHBP1, PSMB4, PYCR3, DUSP22, NIP7, LOC102724159, HMGA1, LRRC59, INCA1, PPP2R5B, UCN, CLPTM1, HDAC1, ARHGAP11A, MED24, MAGEF1, SLC16A14, RALGAPB, VCL, ZSCAN29, MAP3K2, ZBTB5, TFB1M, ARID2, PSMB9, ZSWIM8, HAUS5, LDLRAP1, ME1, KIF11, NOP56, FMNL1, PUS10, DIP2B, BTBD3, ERF, MAF, TXNDC5, HMGB3, PLEKHG4, MEN1, FOXO3, SKA2, MANEAL, FASTKD4, NEK9, RNF182, LRRC8A, HMBS, BHLHE40, GLO1, HNRNPA1, HACD3, AHNAK, SYNM, PLEC, RFC2, EFCAB14, HAP1, TOR4A, ATPAF1, RHBDF2, ACP2, BCAM, ENPP3, ZNF292, EEIG2, PHF19, GPS2, ARHGAP42, TECR, NUP153, CSTB, BRWD3, NEIL3, MOCS1, SNX9, MCUR1, SLC6A6, HELLS, JUP, KIF23, STX2, TMEM131L, PDCD4, FAM133B, SEPHS2, UTP4, LLGL2, SLC25A17, LIN28B, ZBTB33, NCOA4, EYA3, LPP, ORAI2, ZBED3, SOX9, EFR3A, SLC75A1, ARFGEF1, EGFR, LIPG, NT5E, ADIPOR1, KIFC1, TPD52L2, GIPC1, BUD13, TMEM14A, ATR, IFITM3, DLG5, CTXN1, FASTK, CHMP4C, MCCC1, QPRT, HNF1A, TNNT1, UMPS, APOOL, ZC3HC1, ATP6V1H, HSD17B14, HFE, PEX13, FAM8A1, BAG6, SAR1A, MARVELD2, STXBP3, RSRP1, SMARCD2, H3-3B, INPP5A, POLB, ACSL4, EIF5A, ZNHIT3, C2orf69, PIEZO1, BARX1, PRUNE1, RILP, SDC1, TRAPPC6B, SH2D5, PPP4C, UTP14A, NUP50, E2F2, CFL1, HNRNPF, LNPEP, TMED10, MRS2, MRFAP1L2, STARD7, PPP6R3, ZNFX1, CPSF3, RPS26, PTTG1IP, INTS10, GCNT2, IGF2R, CSRNP1, TMTC3, HMGN4, AIDA, IGF2BP3, SS18L2, SPNS2, RECQL, E2F8, SLC67A1, LIPA, METTL22, PLCH2, ARL8B, MIMS2, RNF130, CDR2, USP46, RAB11FIP1, NUDT8, GHDC, RBMX2, SLC25A1, PSME3, BTG1, RAC3, PER1, TAF12, LTB, EFHD1, SNX13, SPCS2, ARHGDIA, SF3A1, CMTM6, CD44, DPYSL2, SUSD5, ATP6V1C1, HSPA14, GDAP1, MOCS2, PHF6, TBC1D24, MAT2A, SRPK2, LPIN2, FHIP2A, CAVIN1, ATL3, SGMS2, FBXO5, TPCN1, SLC31A1, CUX1, CTSD, SESN2, CFAP46, PATL1, PSEN1, NR1D2, FILIP1L, SLC25A16, ARRDC4, RPAP1, ARHGAP5, NRBP1, ZNF275, ARHGEF37, ACTN1, RAI1, GSTA4, SCML2, SLC4A11, AFG3L2, PLPP5, DUSP15, SERPINE2, VPS37B, NHP2, AKAP13, WSB2, SRSF8, IPO9, CFAP36, PNMA2, DCP1A, SGO2, USP32, DCAF13, KCTD14, EML6, ZNF18, LAMC1, PRPF4, NT5DC3, LYRM7, GNPDA2, RRM1, EIF4EBP2, NOL11, YIPF6, ATP10A, ACTR8, ATG9A, TKFC, SNRNP25, MAN2A2, FBXO32, RRAS2, ERMP1, TP53INP2, CDC42, TOPORS, KRT18, DOT1L, AFDN, BIRC5, RALA, TRIM8, GLYCTK, CDC14B, SEMA4B, SLC25A36, CDCA7, BSCL2, COTL1, BOD1L1, AREG, BOD1, VDAC1, CMBL, SACK1C, EPS15, THRA, DBR1, CAV1, SKA3, NCK2, ESPN, CDCA8, AMFR, UTP18, CENPE, LMLN, MSRA, MFHAS1, CROT, TBP, ITPKB, BRI3BP, PHF14, URB2, NRAS, VAPB, UBTD1, FAM234B, DUSP3, CCN1, MYOF, LRP1, TMEM140, CPT1A, PTS, IMMT, DUS4L, ENTPD7, PSD3, DDX3Y, AP1G1, ICE2, RARG, EDARADD, NAMPT, PXMP2, APC2, ZNF670, RPL23A, TIA1, RIT1, PREPL, BBS2, TXNDC17, XBP1, EIF2S2, CHST15, OAZ2, TSSK6, KLF16, RBMS2, SLC17A5, EAF2, WNT7B, GXYLT1, TMEM192, KHNYN, ITPR3, CALR, PLSCR4, GARS1, CMTM4, MERTK, PJA2, NMI, SPHK1, OXNAD1, SPSB1, SCARB2, TIMELESS, ZSCAN32, ACACB, ZFYVE26, LMBR1, DNA2, OSBPL11, EIF4E, ZNF507, RGS11, NDUFB6, NAPG, DLX4, LIAT1, IQCB1, APH1A, CNOT6, WDR82, KDM5A, SLC25A13, FOXK2, ACER3, CSNK1G2, ZFP36L1, IFFO2, ARHGAP35, MED1, MINK1, ZNF469, ATF5, DDHD2, SLC19A2, TRIP13, TARBP2, EPHA2, GOLM1, CUEDC1, ZNF609, CRACR2B, SLC35D4, LMNA, WDR17, RAD18, JADE2, CDC50A, RNF169, CMTM7, CDC7, USP16, SLC35E2B, RAB11FIP5, TANC1, MAD2L1, DPY19L1, HES4, SPDL1, AGPAT1, TRIM6, SAT1, AGO2, C14orf132, SCNN1B, FARP2, ZFP91, ITGB3, TMOD3, ELL, BAIAP2L1, CFLAR, PTPRJ, MAZ, DAPK3, CACNA2D1, CAT, R3HDM4, LRATD2, CCAR1, IQGAP1, TTYH2, LPIN3, ZC3H7A, OTUB2, ABCC5, CLCC1, UBN1, SEC22B, ATP2B4, MSL1, WDR75, PPP2R1A, NOL8, ANTXR2, BAZ1B, RRBP1, METTL4, TIAM2, ZC3H18, NCKAP1, SMU1, LTBP2, ATP6V1A, EIF4G2, CTDSP2, SIPA1L3, SLITRK6, PRR12, TAF1, YJEFN3, PCDH18, UBTD2, MRPS21, RP1L1, LRRC8B, CDS2, KMT2C, ZDHHC18, CYRIB, ENTPD8, MRM2, UBA5, MAP2K6, FAM216A, CPEB1, GCNA, ISYNA1, PRSS33, GNPNAT1, RASGEF1A, CHCHD6, CCS, AKAP9, MARCHF6, TMEM63A, PRSS22, MEGF9, SLC9A7, MRPL18, HYCC1, HIPK3, TLCD3A, RGN, RHOT1, GOLGA2, CDC26, GCLM, RFX5, PPP1R14A, STK39, NETO2, GSPT1, GOLGA4, PADI2, CLK3, KCTD20, ZFAND5, DSP, CAP2, SEPTIN9, OCLN, DMXL1, CTPS2, MYO9B, TPM4, MYEOV, ZFYVE9, ZNF146, HIP1R, ADAM19, UEVLD, CALM1, CSNK1A1, AIFM2, SKA1, MYO18A, MYO1C, YY1, AKR7A2, DYNLL2, GNG5, FANK1, SH3PXD2B, HGF, DFFB, SLC44A1, GNG12, AP3M1, PRNP, ELK1, CCNB1, CTSH, TMEM59, HNRNPH3, COL5A2, ATP6V0E1, ARHGEF1, FAM171B, MCM6, PLEKHA1, PCMTD1, CES1, ZFHX3, CLIC4, BAZ2A, ZXDC, HPRT1, FAM114A1, RAB6B, SSH1, SLC1A5, EIF6, WDR35, SLC7A5, MCM2, ADGRG1, CHD2, SMURF1, GALNT7, SLC68A1, CLPB, ARMC9, CHEK2, PGAP2, RIOK3, CDC42SE2, IL1R1, RUVBL1, LRP4, CDV3, LTBP3, MCM7, ATAD2, MMS19, AASDH, GNPDA1, CDC123, MAPK11, KDM6A, ADNP, PXDN, CIAO2A, TMEM237, PPIP5K2, TKT, LRCH3, RNMT, ST3GAL4, MARS1, DUSP12, C1QL4, PVR, CXCL1, RREB1, AMMECR1L, ASPM, PIK3R1, SWAP70, RPRD2, RUSC2, ADRA1B, SGPL1, STAU1, TRNAU1AP, NDUFA12, TMX4, MAP3K11, CLDN4, SMARCA2, CD2BP2, APMAP, GOLGA8A, TATDN1, LMTK2, ARPIN, CDC20, TOB1, ANKRD13A, NID1, POLR2D, LIMD2, CEP55, GPD2, PFDN2, CRYBG1, CEP170, USP43, CNNM4, SHLD2, HMG20A, NUDT21, TRAM2, SBK1, LSG1, KIAA0319L, RAD21, FBXO27, TOP2B, CALU, NFKB2, DGCR2, DEGS1, CCDC43, SH2B3, PIP5K1C, DDA1, OXA1L, VWA1, GALNT10, PTP4A3, ZNF81, TRABD, AVEN, TAF1A, PDF, SDK1, ALYREF, MBD3, MORF4L2, ARRDC3, ATP6V1G1, POGK, NOTCH2, PXK, EI24, STK17A, EIF1AX, THADA, NCS1, COQ5, CCDC50, MYH14, BRD10, RANBP10, FBXW8, DNAJC7, EIF4EBP1, TRMT11, TAPT1, PLAGL1, TRIM69, HPCAL1, NME3, TBXAS1, SEPTIN2, SLC35E4, PDP2, TMEM25, MROH6, TUBB2B, ZNF207, CBX6, RNF38, TPR, YKT6, RAB43, TCTN3, EIF1AD, SRSF6, LACTB2, PLEKHG1, SH3PXD2A, SFXN1, RHBDD3, UNG, PIGS, GRHL3, GJA1, UBE3C, CIAPIN1, EMP3, DHX36, LATS1, EXOC1, IMPDH1, TMEM164, ABCF1, MRPL35, KRT15, RBPJ, MAP3K5, ZNF664, DNM2, GTF2I, TNFAIP8, ZNF217, CALM2, ITPKA, PREX1, VASN, MBP, DDX10, STAT3, NAV2, FDX1, STT3B, RHOA, CTR9, IFT88, MIDEAS, POM121, UBXN11, ARHGEF16, STAU2, GTF2IRD2B, SLC38A1, ATXN2L, ARF1, MRPS12, APOL6, SEPTIN8, KLHL14, ZNF598, ASAP2, C20orf96, PI4K2A, QTMAN, NLN, CYP1B1, EIF2B5, MACF1, HEXB, DAZAP2, ARHGEF35, CFAP418, ZNF865, SNRNP200, ACVR1B, COL6A1, TMEM116, ATP11C, CREG1, CCNJL, ANKEF1, SYNJ1, MFSD8, CMIP, PAIP1, ZNF780B, CDK2, ITPR1, RBL2, BRD4, DVL1, ANO8, MICB, EIF4A2, CENPB, ZNF627, B3GALT9, RFC3, NONO, PLXNA1, TSPAN12, TRAPPC13, CYB561, PMM2, TSPAN17, HNRNPA1L3, YWHAZ, CUL1, BIN1, FITM2, CEP41, SLC15A4, COPB2, ANKRD52, KLHDC10, THNSL2, ANKRD54, RNH1, SMIM3, DKK3, UTRN, OCIAD2, SLC2A11, UBE3D, DHTKD1, AP3M2, PGM2L1, LDLR, ARHGEF25, KLF11, CAVIN3, MAPRE3, GSTM4, SEC23A, TNRC18, DCTN5, GDPD5, TRMT61B, DPY19L3, SMARCA5, IRF2BP2, CARD10, ATXN1, IQCN, ACO1, CPNE2, MRPL58, TSC22D2, ATRN, ETS2, ZNF516, PLEKHG5, SZRD1, PLOD1, CNOT1, EAF1, UBE2M, DENND2D, TOPBP1, SEC63, PHGDH, SESN1, FLAD1, CKAP2, PLPP2, ETS1, CDC42BPG, NOAZFP, CACUL1, MARCKSL1, MAPK6, UBE2Z, B3GNT9, LAGE3, REV3L, G3BP1, HNRNPA3, REXO1, ID3, TMEM183A, NICOL1, MTHFD1, RGL2, CDS1, TAF7, AP1S2, GNPTAB, ASH1L, AFF1, FERMT2, IREB2, MARCHF5, PPP2R3A, MAMDC4, NFYB, MPP1, KPNA2, BRCA2, NR4A1, GALNT1, E2F7, HDIP1, MOV10, CERS6, NPW, GNPAT, PLS3, EPCAM, C1QBP, SNCG, CHST3, CHP1, CCDC186, OPN3, LONP2, PNO1, PAFAH1B2, TMEM167A, SLC35D1, ALAS1, SSUH2, EIF4B, COIL, DDX28, DAAM1, TLN1, BAK1, TANC2, COL11A1, CHSY1, BCL2L12, TMED4, RPL35A, FYTTD1, TADA2B, B4GALT5, ST6GALNAC4, GRIK4, STXBP1, MMD, FAM91A1, ADCY9, KCNK6, PTPN4, BICRAL, CDK10, CDK13, ATG16L1, SLC16A5, MRPS10, AK3, TRIM41, GEN1, ATP6AP1, ZDHHC5, NECAP1, BMAL2, TMED8, UBE2J1, TXN2, FEM1B, HSPB1, KCTD7, MAT2B, RPL7L1, RNF144A
